Paper: PMC12030738
Gene lists read by software from the paper's tables and supplementary files (Rummagene). Names were converted to human gene symbols, whatever the organism studied; row order is not kept.

Column: pharmaceuticals-18-00472.nxml-Table_2-Gene
Genes (10): BAK1, BID, CASP3, CASP10, TP53, GAPDH, BCL2, BCL2L11, CYCS, BAX
